Paper: PMC7211323
Source: Rummagene, which extracts columns of genes from supplementary tables. Genes are given as human symbols even where the study used another organism, and not in the table's order.

Column: ott-13-3809.nxml--Gene_Symbol
Caption: the MSI-H group of GCs and MSI-L/MSS group of GCs (75.34% VS 1.24%, p<0.001) (**Table 1**)  Top 20 Genes Frequently Mutated in MSI-H GCs vs MSI-L/MSS GCs in TCGA DatasetACVR2AKMT2DDOCK3XYLT2TVP23CRPL22UBR5PLECTTKRNF43KMT2BZBTB20PGM5RNF213PHF2ARID1AWDTC1LRP1TRIOMSH3
Genes (20): TTK PHF2 ZBTB20 RNF43 RNF213 RPL22 DOCK3 LRP1 ACVR2A PGM5 WDTC1 MSH3 ARID1A TVP23C KMT2D KMT2B XYLT2 TRIO UBR5 PLEC
